Source: Rummagene, which extracts columns of genes from supplementary tables. Genes are given as human symbols even where the study used another organism, and not in the table's order.

Genes (627): TBX3 ANKS1A MTFR2 CSNK1G2 AADAT SERPINB8 SALL1 STARD4 SET AMOTL1 HEXD ITIH5 GNAL VAMP4 PHACTR3 CEP290 POFUT3 DEAF1 ZNF664 VWA2 PDIA3 RNASEL HIPK1 SYNDIG1 TFAP2A TGFBR1 EMC1 TMTC3 PAX6 CYP20A1 LTA4H PHLPP1 RPA1 MACROD2 TGFB2 DNAJC16 RBSN DHCR7 NLGN1 DLX5 NANOGP8 SGTA ATAD2 ZIC5 HDAC11 HOXB6 LSM5 NR2E1 PCDH8 PSMG2 DUS2 IMP4 YTHDF1 CSTF1 FBXL15 IREB2 ZNF284 SESN1 SMO FGD6 RIC1 KCTD15 PRRT3 PARP1 PRRT1 EYA3 DCBLD1 MMADHC ADAMTS6 SAP18 LGR5 WDR45B DCHS1 PSME3 SUDS3 ADHFE1 CPSF4 PTGR3 UCHL1 CLDN9 RTN4RL1 FKBPL MRPS15 KRT13 ST3GAL6 EIF2B3 VPS72 TFF1 TBC1D14 SETD1B RNF44 HAAO ZNF566 SNRPN SACK1A GRK1 CEP70 SNX18 AMY1B RPL7 SLC32A1 LRRC28 DIXDC1 CHD9 KBTBD6 PAX2 ARHGEF5 GLCE OSR2 FAM3D LMO4 MORC2 CAPS2 RASAL2 CHEK2 SESN2 ST7 HEATR5A FAM86B1 RIF1 LRRK1 H4C4 HIC2 FBXO7 SMYD1 BATF2 WDR13 VIPR2 RLF CNOT1 PFKFB2 TSPYL1 LARP4B TAF12 FLII OTP SGTB DDX28 MAP7 TAF11 IPO8 KYAT1 POLR1D FZD3 MAP3K3 TARS3 PIP5K1A PRDX1 ANAPC10 CPAMD8 EPB41 NEIL2 LAMP5 TMEM132B FSTL1 GLI2 PECR PALLD C2CD2 RBCK1 AGA ZNF593 SHMT2 CCNG2 LASP1 LSM2 PDE3A TRHDE COL21A1 URB2 RNF5 NLRP4 DUSP6 ZDHHC15 LRRC8A LDLRAD1 MAP3K7CL TGOLN2 ALKBH8 VPS28 COLGALT1 AIDA KCNIP2 CUL7 RAB3C LRP5 WDFY1 QDPR TCERG1 DLG2 SCARB2 NDUFA5 SNTG2 PLA2G15 ARSK DFFA ENTPD3 MAP3K11 SCP2 PCNX3 MLST8 ZNF574 HIPK2 SEL1L2 ELOVL7 ATF6B CIAPIN1 CSRNP1 TDRD5 DYNC2I1 PPP1R16B EEF1E1 TUBB2A RRS1 SLTM H2AC8 REV3L ARHGEF2 FBXO16 TSHZ3 AR SLC6A8 LRP12 BROX DNAJC2 CRYBA1 KCNK3 YARS1 VSIR SKIC3 HOXD1 FBL RPA4 TUG1 MRPL39 CS RBMXL1 CELF2 NHERF1 RPS15A CTBP2 CITED1 IER5L METTL15 AFG2B ASAH2 USP37 CCDC12 CALCR H4C8 SPAST ARL15 RWDD2B GSC RWDD1 GNG5 GNE GGPS1 GALNT4 SST PTPRU VAX2 RPL23 CAV1 PTCD1 DIP2A INO80 KCNN3 SLBP TTC21A U2SURP ZNF20 CCDC59 RSF1 GLI1 CFAP184 PDCD5 HES7 NADSYN1 RP2 TNS3 GNAO1 NCF2 PREP RPS6KB2 AMY1A FAH ID2 ELF5 BEND5 CYP2W1 FNBP1 HS3ST4 TSHZ2 ZNF540 PAX7 ATP11A RAD54L RNF8 AP1M1 PEX16 NACC1 ABHD16A RABGAP1L ZIC4 SOS1 MYBPC2 MAT2A SNRPB2 TMTC2 AKAP8L HOXC13 GORASP1 C1D MBTD1 ABCB10 CERS2 GAN TLX1 ZIC1 MRPL36 VSNL1 FXR1 RDH10 THY1 SLC7A8 BOK AGPAT1 LRFN3 ARID4B NPPC WDR47 TBXAS1 FBXL19 TMEM87B PEX13 PPM1B CASKIN1 GBE1 CUTA CEACAM19 TTC23 RGMA SCAND3 RASGRF1 TIGD3 PPT2 GPHN HLA-DOA MAN2A2 COQ9 IRX5 CPZ KIF13A NTAQ1 GABRA1 PISD KRAS SLC35C1 HMGXB4 FOXC1 STIM2 CNOT9 SMYD4 TFDP2 C2CD5 MYL3 DPF3 AK5 CCM2L MYEOV CBLL1 SRGAP3 SLC35B3 SLC4A2 NBEAL2 HOXB2 SMURF1 AVL9 LCMT1 H4C5 SMOX WDR5 HNRNPD SPRYD4 CSGALNACT2 UBAP2L SYNE2 CYBRD1 ZDHHC11 PIKFYVE MYORG FMC1 TMEM134 IL20RB SYNGAP1 CARF TMEM25 COCH ZNHIT3 ARRB1 MRPL2 POMT1 SURF6 CACNA1I CDK5R1 PDE4A POLR2C SPTBN2 ABT1 FST DCTN5 ANXA9 COL16A1 CDH23 RPS27 DCLRE1B PEX1 PSMA1 CCNB1 CDC20 AURKA EFHC1 SHOX2 AIMP1 GLDC PSMC2 TPK1 AMIGO2 RBM39 DDR2 BMPER HSPA1A SSH1 TARBP2 TRMT1 PLXNA2 SRCIN1 GALNT18 NFATC3 SLC35D2 CCT8 ABCC5 EXOC2 ISG20L2 ZNG1A CHRNB1 ADRB1 AKIRIN2 COX16 PLCXD1 NCAN LDLRAP1 SPATA1 TMBIM4 MRPS18B KIF18A POU5F1 RAF1 RXRB ZFPL1 GPBP1 TAOK3 DCP1B ABCE1 PIAS2 IGFBP2 NANOG PHF12 MAP3K12 CNP H1-1 H4C1 CLP1 MRPL20 WDR12 PRDM4 EPHB3 PGD CASP9 LACTB DYNC2H1 IKZF2 KLF8 HAND2 NFE2L2 PSD SYT5 DIPK1A DYNLRB1 PAX3 DUSP7 DCTN6 HACE1 DSE C1QL4 ZSCAN31 ADSL APOF PCYT1A RPL22 FANCI JHY TRIM7 PLPP4 RSRC1 NDEL1 ZFHX4 HMGN4 COPS4 IRF3 MEIS1 PCDH7 RHOBTB2 ZNF207 VEZT ANAPC15 VANGL2 CEP57L1 AP4B1 ZNF524 PSMD3 SRRM4 LRFN5 TMCO1 ZEB2 PROSER1 RANBP9 POC1B MRPS23 STAG2 SARAF GABRB2 PEX14 TCEA1 GLRX3 DPH1 LTAP1 METTL25B RAB33B CDC5L ESRRG ITGAV AAMDC SLC30A10 CEP76 TRAM1L1 BIN3 TRAP1 MXI1 PHTF1 BCO1 KLK8 ATP23 CSNK1A1 YOD1 OAS1 TMEM106B PDCD10 LYSMD3 CUL1 C1QL3 TRERF1 PTPN4 DCTN4 CA2 METTL25 KCNV1 FAM177A1 STAT2 PLK1 SNX27 RUFY3 EMC9 HFM1 KLHDC3 NLN PPP1R10 RLBP1 KDM8 HDGF CASP3 LAMC2 KCNK9 DNM2 SSTR2 MRTO4 ADA2 MARK3 SDR39U1 RNF31 BPGM S100PBP LARGE2 VPS13D AFF2 FADS3 CBX8 MEIS2 FLRT2 CLK4 FDPS CDC42EP3 PKNOX2 MLLT6 KIAA1755 OTUD7B ALS2 COG2 LY6G6F FAN1 TEX2 KRTAP10-12 TBXT TXLNG RAB13 MIEF2 PCDH1 PCDH17 TAF5L CA14 KLC4 RBM26 MEOX2 SNRPA1 THSD4 ZNF585B
Column: 1756-8935-4-20-S1.XLS-Table_S1_Miz-1_direct_targets-Miz-1_direct_targets_in_hESC
Caption: We conducted chromatin immunoprecipitation/microarray (ChIP-chip) analysis to define Miz-**1**  Additional file 1Tables S1 to S5. Table S1. Miz-1 direct targets. Table S2. Myc direct targets. Table S3. Miz-1 and Myc targets. Table S4. Myc knockdown gene expression changes. Table S5. Miz-1 knockdown gene expression changes  Click here for file

Genes (484): SMURF1 C1D SLTM SLC35B3 CHRNB1 TCEA1 SLC35D2 KLHDC3 TAF11 SARAF ZDHHC15 VEZT RHOBTB2 CA14 TRERF1 DSE TBXAS1 ADHFE1 THY1 FDPS AADAT AKAP8L AKIRIN2 CDC20 CHEK2 ATP11A CSRNP1 LCMT1 HIPK1 LRRC8A SET HMGXB4 CEP57L1 WDR13 RAF1 RBMXL1 PGD JHY SNRPN TRAP1 RPA1 PTCD1 H4C5 CCNG2 ZNG1A RASAL2 U2SURP ATP23 TMEM87B RSF1 IPO8 GGPS1 ZNF664 LASP1 HNRNPD POLR1D GORASP1 H1-1 PIKFYVE DIP2A SCAND3 EIF2B3 FST CARF MMADHC CAPS2 TMTC3 PEX16 SPATA1 MLLT6 ZFPL1 DCTN5 SLC7A8 CUTA PISD EXOC2 RPL22 CAV1 SGTB PSD TMCO1 DYNC2H1 STAT2 PKNOX2 CCNB1 CFAP184 PCDH17 TAOK3 ITIH5 MRPS23 ZIC5 AGPAT1 IGFBP2 PFKFB2 LMO4 SESN2 AGA SCARB2 SGTA VANGL2 CSTF1 FAM86B1 MAT2A DEAF1 ARHGEF5 RBM39 KCNIP2 ADSL GALNT4 DYNC2I1 HACE1 PLA2G15 CASP9 LGR5 RBSN MRPL20 NFATC3 RBCK1 SRRM4 STIM2 RPS6KB2 HFM1 LACTB LTA4H ARL15 SKIC3 ABCC5 PARP1 TBC1D14 ZNF585B KLF8 SNX27 H4C8 PEX13 PSME3 NEIL2 ZNF540 EMC1 MAP3K11 PSMG2 VAMP4 RNF44 AAMDC FLRT2 ALKBH8 ST7 HAAO BEND5 EEF1E1 RAD54L ANAPC15 POFUT3 ABHD16A HEXD GNAO1 DNAJC16 TSPYL1 DPF3 LTAP1 PRDM4 ISG20L2 IREB2 YOD1 GLI1 AP1M1 EFHC1 GSC MARK3 CPZ GAN MRPS15 URB2 PEX14 COG2 PPT2 MORC2 TCERG1 AVL9 RWDD1 TNS3 GABRA1 YTHDF1 PIAS2 CNOT9 SMO POU5F1 INO80 METTL15 CEP76 SAP18 ZNF566 TRHDE SOS1 DPH1 AFG2B FAH TTC21A FLII CNOT1 LSM5 HIC2 RRS1 POC1B AURKA VPS72 RABGAP1L ST3GAL6 WDR12 NTAQ1 COPS4 BPGM CEP290 FBXO7 TARBP2 DIPK1A NACC1 PTPN4 AP4B1 DUSP6 DFFA WDFY1 PCNX3 ZNHIT3 USP37 PTPRU PHF12 VPS13D CPAMD8 RXRB FBXL15 TTC23 AIDA PIP5K1A IKZF2 RAB13 LRRC28 FBXL19 DDX28 PSMC2 PSMA1 PPM1B IMP4 RANBP9 PPP1R10 KIF13A MAP3K12 RWDD2B MAP7 CLK4 TSHZ3 PHTF1 SESN1 LYSMD3 ABCE1 MRPL36 LY6G6F FZD3 BIN3 EPB41 TFDP2 KDM8 ZNF20 ZFHX4 AMOTL1 NLGN1 CALCR HMGN4 TMEM106B KRAS LRP5 BOK CPSF4 DCHS1 SHOX2 ZEB2 NANOG RP2 ADA2 DLG2 CBLL1 NADSYN1 EYA3 SHMT2 TUG1 QDPR TGFB2 RPS15A CASP3 NBEAL2 PREP SNTG2 MBTD1 CLP1 RPL7 METTL25 HIPK2 ESRRG DCLRE1B NDEL1 MXI1 KLC4 FBL SPAST CIAPIN1 CELF2 CUL7 ARID4B SETD1B SNRPB2 DNM2 TBX3 VPS28 PROSER1 TEX2 TAF12 TIGD3 CSNK1A1 KCTD15 LRP12 CS TRIM7 RPL23 SYNGAP1 MAP3K3 SDR39U1 DNAJC2 FAM177A1 SNRPA1 TUBB2A MRPL2 LRFN5 TMTC2 SLBP ALS2 H2AC8 RNF5 ANKS1A TARS3 ITGAV CCDC12 STARD4 PLK1 HEATR5A TMEM25 METTL25B SUDS3 MRPL39 ZSCAN31 FAN1 ID2 YARS1 MIEF2 CDC5L PAX6 FBXO16 RPS27 RIC1 DCP1B KBTBD6 RASGRF1 PHLPP1 FGD6 ZNF524 AMIGO2 POLR2C GBE1 ATAD2 LRFN3 DYNLRB1 PDCD5 DCTN4 H4C1 RAB3C MACROD2 ZNF207 LSM2 GPBP1 PECR RNF31 PRRT1 OTUD7B REV3L FMC1 TAF5L MAP3K7CL SYNE2 PSMD3 DCTN6 ELOVL7 CUL1 TGOLN2 DCBLD1 GLDC ARHGEF2 UCHL1 CCT8 KYAT1 PCYT1A RNF8 SYNDIG1 COQ9 SALL1 CEP70 ZNF593 ABT1 RAB33B FANCI TXLNG PCDH1 NLN DHCR7 RSRC1 GNG5 TMBIM4 FNBP1 ADAMTS6 SERPINB8 CCDC59 RIF1 ANAPC10 PDE4A HES7 PLCXD1 PDIA3 SPRYD4 PCDH7 FXR1 POMT1 H4C4 NANOGP8 PEX1 SCP2 PLXNA2 CA2 CSGALNACT2 ATF6B RUFY3 S100PBP SSH1 DUS2 RBM26 MTFR2 GLCE HLA-DOA MRPS18B BROX IRF3 MYL3 VSNL1 COX16 UBAP2L GLRX3 TRMT1 LARGE2 STAG2 WDR5 MYORG PDCD10 EMC9 ARRB1 SURF6 RDH10 MEIS2 NDUFA5 FSTL1 SEL1L2 RGMA HDGF MLST8 AIMP1 CLDN9 NFE2L2 ARSK FKBPL PRDX1 KIF18A RLF ZNF284 SMYD4 CBX8 MRTO4 COL21A1 TGFBR1 ZNF574
Column: 1756-8935-4-20-S1.XLS-Table_S1_Miz-1_direct_targets-Miz-1_direct_targets_with_AcH3K9_and_or_H3K4me3

Genes (143): RTN4RL1 TPK1 PALLD GABRB2 CERS2 SLC32A1 HS3ST4 SLC6A8 VAX2 ASAH2 IER5L TSHZ2 TMEM134 KCNK3 KCNV1 KCNK9 LDLRAD1 WDR47 C1QL4 SLC4A2 CCM2L SRCIN1 THSD4 BATF2 ELF5 SRGAP3 FAM3D KRT13 CTBP2 TLX1 DDR2 COL16A1 AR LAMP5 MEIS1 CYP2W1 KIAA1755 VWA2 C2CD2 DLX5 VSIR ZIC4 ADRB1 CSNK1G2 SMYD1 AMY1A GRK1 CEACAM19 PAX7 NHERF1 SLC30A10 VIPR2 TBXT HOXB2 CACNA1I APOF AK5 HSPA1A MAN2A2 CITED1 ZDHHC11 SYT5 COLGALT1 CNP OAS1 PDE3A NPPC SACK1A SMOX TMEM132B LARP4B NLRP4 CASKIN1 AFF2 KRTAP10-12 SLC35C1 NCAN C2CD5 HOXD1 GPHN PAX3 ANXA9 DUSP7 MYBPC2 PCDH8 IRX5 SNX18 CYP20A1 LDLRAP1 CDK5R1 CHD9 NCF2 RNASEL TFAP2A HOXB6 TDRD5 RPA4 OTP GLI2 SST BMPER LRRK1 SSTR2 EPHB3 GNE GALNT18 SPTBN2 BCO1 HAND2 ZIC1 OSR2 PTGR3 MYEOV DIXDC1 COCH ABCB10 HDAC11 MEOX2 HOXC13 CRYBA1 CDC42EP3 GNAL CDH23 FOXC1 PHACTR3 PRRT3 RLBP1 KCNN3 C1QL3 WDR45B TRAM1L1 PAX2 ENTPD3 PPP1R16B TFF1 KLK8 NR2E1 FADS3 AMY1B PLPP4 LAMC2 IL20RB CYBRD1
Column: 1756-8935-4-20-S1.XLS-Table_S1_Miz-1_direct_targets-Miz-1_direct_targets_without_AcH3K9_and_H3K4me3

Genes (78): PAX3 FLRT2 CDC42EP3 COCH LGR5 PAX2 FOXC1 HS3ST4 PHACTR3 MEIS2 TFAP2A OTP NR2E1 AK5 SMOX DCBLD1 TPK1 MXI1 TBXT SCP2 OSR2 GSC SSTR2 ZIC4 ADHFE1 RASGRF1 CBX8 SYT5 KCNK9 LRFN5 TRIM7 TLX1 LAMP5 PLXNA2 CALCR MAP7 ADRB1 LRP12 PCDH17 HOXB2 DCHS1 PCDH7 KCNK3 RGMA IRX5 BMPER KCNV1 ZIC5 VAX2 ID2 CHRNB1 GABRB2 AMIGO2 PSMA1 SYNE2 C1QL3 PHLPP1 MEIS1 PCDH8 SLC32A1 PDE4A SRRM4 MEOX2 RTN4RL1 GPHN DUSP6 SRCIN1 ZNF664 HES7 EPHB3 PAX6 SHOX2 PAX7 VIPR2 C1QL4 PTGR3 HAND2 TBX3
Column: 1756-8935-4-20-S1.XLS-Table_S1_Miz-1_direct_targets-Miz-1_targets_with_H3K27me3

Genes (43): RTN4RL1 PHACTR3 ADRB1 IRX5 CDC42EP3 VAX2 KCNV1 OTP OSR2 SRCIN1 AK5 TLX1 HOXB2 SLC32A1 PAX2 TFAP2A GABRB2 LAMP5 ZIC4 SMOX TBXT PCDH8 EPHB3 PAX7 PTGR3 C1QL4 PAX3 BMPER SSTR2 COCH HAND2 VIPR2 KCNK9 C1QL3 GPHN SYT5 MEIS1 FOXC1 MEOX2 HS3ST4 NR2E1 KCNK3 TPK1
Column: 1756-8935-4-20-S1.XLS-Table_S1_Miz-1_direct_targets-Miz-1_direct_targets_without_AcH3K9_and_orH3K4me3_and_with_H3K27me3

Genes (35): ZIC5 CHRNB1 PLXNA2 SHOX2 LGR5 MEIS2 DCBLD1 MAP7 ADHFE1 SCP2 DUSP6 CBX8 PSMA1 SYNE2 TBX3 SRRM4 LRP12 MXI1 HES7 TRIM7 RGMA RASGRF1 AMIGO2 ID2 PDE4A FLRT2 PHLPP1 PCDH7 CALCR PCDH17 ZNF664 PAX6 LRFN5 GSC DCHS1
Column: 1756-8935-4-20-S1.XLS-Table_S1_Miz-1_direct_targets-Miz-1_targets_with_AcH3K9_and_or_H3K4me3_and_with_H3K27me3

Genes (2070): SGPL1 MOB3C PLXNA4 TNFSF12 ACOT11 CHPF HSD17B10 NMT2 ATG9A RGPD5 RRP1 PTGER4 RPL7A DIXDC1 TSKU DLX3 IL25 ZNF142 LTB4R KBTBD4 INO80B AXIN1 METTL1 ZC3HAV1 CPEB3 BTN3A2 SNRNP48 BICD2 PRPF6 RAB9B CACNB1 TNFAIP8 VRK3 TCF7 ABCC1 FARSB RPL35A EFNA3 BUD31 KRTCAP2 SLC5A6 APOC2 TMEM43 FZD3 OTUB2 IFT56 PRMT2IP TRIAP1 TAL1 APOD RASA3 ANKFY1 DMWD EEF2 NOMO2 TRPM4 ATG9B TXNDC5 SLCO2B1 HIRA SCGB1A1 C21orf58 FAM3A ARL2BP TXLNA FBRS KLK6 HIGD1B NEDD8 ZWINT NFS1 TAF8 EIF2AK2 TKT CD59 CCNG1 LSM14B NPL IL17RE CSMD2 SPACA3 SSR4 PYCR3 GABRA2 STAG2 RCC2 ZNF511 NME1-NME2 HECA GABRE GNAS GPR17 HROB CMIP COL27A1 DHH HYDIN PCDHB1 TM7SF2 ZMIZ1 ENTPD6 PGAM5 RASSF4 MSL2 COX5B S100A14 IRGQ CARD10 RPS18 MAT2A RDH14 INHBA TMTC4 NPAT ANKZF1 ATOH8 COX4I1 WDR82 ENTREP3 RGS9BP CPLANE2 MCF2L CPNE1 KDELR3 TNNC1 CHST4 RIOX2 VTN LMO2 CSTF3 RNF38 F12 BRD9 RARG PDE4C ACIN1 CEP83 ERGIC1 TRIM52 TROAP TTYH1 ZNF185 ZIC3 BUB1 PIR SLC9A7 PRRG2 NUP188 GNL3L BAD TIRAP ING4 SLC1A3 IZUMO1 PPFIBP2 KLHDC3 SHANK2 BCL7B NFIL3 CCBE1 FAAP100 BBC3 WARS1 POLR2C RBFA SNAPC4 PLEKHG6 MEGF11 ZNF141 PLAUR ZNF219 UTP18 SH3BP4 GSDMD RPL41 CRYBB1 SMURF1 CCDC93 RAB11FIP1 ARL14EP NCDN TIMP4 GPRC5A PBX3 LRRC38 KCNE3 REV3L USP27X PREB CTU1 SRA1 ABCF3 MYO1G EXT1 KCNK4 SPATC1 TLCD1 TEX2 UROD CFAP418 GTF2IRD2 DGKZ RND1 EFHD2 CASP8 IMP4 CISH DPF1 CSRP1 RAB35 SCRN2 HYCC1 UQCRH MRPS10 UBR4 UNC50 CCL27 GGT7 AFAP1 FAM131A SLC35A2 ZFPL1 ACSS2 IL12B CLDN9 CTNS FRA10AC1 GAPDH CYP27B1 AURKA MBTPS1 CELSR2 ALKBH8 CIB1 FGR ERBB2 KDM2A NABP2 BID CTSL ZNF205 SACK1E NUP62 HRC NUP214 ZNF358 NCAPD3 TWF2 MARK2 RBM12 TMEM98 LZIC KCNH2 STRIP2 BSDC1 C1QC TASOR2 SERF1B EVX1 PUM3 ATRAID CALR SAP130 TAOK2 GPR161 NFATC3 KLK13 ALDH1L1 NSDHL DHX16 SPOCD1 SYT7 SLC41A3 DDX59 CSNK1D PDE4A DPH2 DNMBP MGST1 CCDC6 TMEM171 ACTN3 UCP2 FUOM B9D1 RBM28 FADS3 NRXN3 KIF17 RPL32 LSM2 PIAS2 RET TRAF1 NFE2 MRPL24 SLC3A2 FNDC4 COL4A2 ZNF554 MARCKS MYOZ3 UBE2O ZNF500 DGKE MAPK8IP2 DRC3 GPR3 ITPRIPL1 C22orf23 POMC GATD3 SAMD10 BLVRA HADHA H4C5 DPAGT1 MTHFD1 CALM2 PPP1R1A ACTR1B GPC1 GSTZ1 MTMR8 LIG3 RPL6 ORAI2 CALY DNAJC4 HYAL1 NALF2 RACK1 USP51 CDK5RAP2 PMEPA1 ZNF691 TTC3 SGSH DAPK2 APBB2 RTBDN PROX1 ZNF485 MRC2 CCDC87 CHIC2 MTSS1 CENPF RHOA EHMT1 SLC39A7 MAPKAPK2 BTF3L4 WAPL ALS2 ZNF587 HOXB2 TXN2 SRC KCNIP1 XRN2 ORC6 OAZ3 RELL2 ZMAT1 ABLIM2 CASK TMEM123 LIX1L ELL3 SLC20A1 ATP6V0D1 AKNA BMPR1B ELMO3 PPAN ERCC2 CHRDL2 HK1 RALGDS AAMP LRFN5 NRL ISLR ZNF513 SH3GLB2 MRPL1 BTG2 CALR3 ANKRD13D SIAH1 SLC29A1 ZPR1 PFKL CALCOCO2 UBE2E2 NAA38 SYT5 HLA-DMA SLC35A4 CHST5 KCNC3 RSPH6A ACSL6 PANK1 ZDHHC23 TMPRSS13 TMEM185B MPP3 CAMTA1 NIFK TRAP1 ITGA3 SCNN1B RPL19 RPL12 EFNA4 NAA10 ZNF589 ARNT2 CPZ ZMAT2 TTI2 MYL3 RPL17 MLLT6 DTX3 RBMY1F TARBP2 NCAPH ADAMTSL4 NDRG2 KCNQ3 PVALB KDM4B MUTYH PTPN21 BAG3 SAMD4B ATP1A4 AARS2 ZNF428 SVBP ARHGEF1 DNAJC19 IGF2BP2 RPL34 FGF9 NELL1 CUTA BMF LIN28A VPS37C TMEM119 ARHGAP25 MYL6 RCCD1 TMEM63B MAP7D1 SYNGR3 TWNK MOCS1 SLC34A1 CXCL14 BTBD7 DCAF1 SKP1 PPP1R10 CCNB1IP1 MAN2B1 TXNDC17 CDC25B TXNDC12 FDXR GNA12 SNRPA SURF1 N4BP1 CRHR2 CCDC97 NRBP2 CBL AP4B1 PUM1 CORO1C STIM2 CAPG GATA4 CNNM2 ZNF34 ZGPAT DDAH2 SLC4A8 FAM110B SLC66A2 MEA1 PREP DCAF17 RASA1 EMP2 BAG6 RPL35 QTRT1 DQX1 FKBP10 MAX F10 PRICKLE3 SCD5 ZBED1 PCGF2 MRPL17 CELF4 PCK2 YWHAH ABHD16A CAPZB SORBS2 BLOC1S2 MADD BRAF TRIR ADCK2 DDHD1 PDPN ACO2 CDH24 MYL11 PRICKLE4 S100A13 MED22 SNRK SOX2 MRPS24 TRPV6 SYN1 ZSCAN25 SHTN1 CCDC167 SLC37A4 TCP1 NEDD9 DDX51 FOSL2 THAP12 STX6 EVL RARRES2 TARS2 RAB5C MRPS18B USP18 FSCN3 TGM5 SERF1A EIF4G1 RPL8 HTT ELOVL5 MYO5A SORBS3 HNRNPA1 KRTCAP3 ANK1 PRCC TSHZ3 CLU MAEA CDC42EP2 TSN TTC16 SLCO2A1 KLHL14 FBXO17 POLR2D PANK3 ADPRS TSPAN5 MAMDC2 SMN1 RAPGEF5 LTB SPP2 FAM168A CTPS1 H3C6 CS PRKAG2 APMAP CHST3 B4GALNT3 PELP1 EDA2R DDX54 OGT SPRYD4 RANGRF DDB1 AKTIP SERPINE1 NFIX FEN1 NUP205 CSNK1E MGAT1 RTEL1 MOV10 GCLC EPN1 HCRTR1 GSC TMEM268 HMOX1 NCK2 DLL3 EHD1 CEBPG TIMM9 SLC7A3 CPT1B SCMH1 PKM RNPEPL1 PSMB3 LSS SLC4A5 TOMM40 RPL10 ARHGEF39 CDK12 MAPK8IP1 RNF167 PLCD4 CFAP61 TFE3 DSN1 HRH2 INO80C RNF7 CIDEC CHMP2A HCFC1 ANAPC15 PSME1 DCHS1 TAPBPL WDR6 BAG5 CNOT12 AMPD2 STK40 PLAT NAGPA TNS1 RPL36A DLX1 USF1 HMGA1 ZNF22 PRXL2A USP49 CDON YTHDF1 ZDHHC15 RPS4X AGAP3 SIRT1 SCN5A LRSAM1 SYNJ2 NOC4L NCAN HAUS8 IL1RAPL1 LTA4H MED31 MAD2L1BP MICAL1 TMEM106C PPIL2 FARP1 ARL17A SYNGAP1 CNIH3 RPP25L HSD17B8 RPL29 TMEM9 FJX1 ZSCAN32 AUP1 B3GAT3 VPS53 BDKRB2 KHDRBS3 H2AC15 TTC7B QSOX1 IGHMBP2 TOR2A CCNJ GNAQ THAP8 STK36 SFRP1 ZNF646 AKT1 GPX4 H2AX POU2F2 SLC7A8 ARID3C MCRS1 MRPL40 HBEGF RDH5 CSRNP1 TMOD2 SPG7 ARHGAP4 ARID1A TBC1D10B MLLT11 MYRF ARHGAP17 RBSN ZNF324 IRAK4 XCR1 JUND TOE1 DGKD DGCR8 TNIP1 PKIA SCD ATP11B AFF3 DDOST SEZ6 UBAP2 SETD6 NCAPG2 IRF2 TSC22D1 PRKCQ ANKRD13B IGSF8 MEST MRM2 USO1 MRPS5 WDR45B MEGF8 BMAL1 XKR8 PARP3 FAAP24 DNAJC17 SFTPD BOD1 ENO1 ATP6V0E2 RP1L1 CLCC1 C6orf118 TMEM139 RCE1 SLC6A6 ITIH5 RPP30 RNASE4 KRABD4 COCH RBM8A TRIM73 N4BP3 ZSCAN22 TRPC4AP SLC50A1 OLFML2B DOK4 ATG13 PHF7 NAGK IMP3 SFT2D3 TGDS FYCO1 SLC24A4 CNP ZNF43 ZFYVE21 COMMD9 SLC22A23 NDUFAF3 PLEKHG5 NUF2 PSMB8 RNF114 NFATC2 SNX17 ISG20L2 VIPR2 ROM1 KLC3 RPL28 CPNE2 MYO15A EFCAB14 ARAP3 METTL25B NFASC TBC1D7 SET CGREF1 KLHDC4 YIPF1 TCTA TSC22D3 USP19 S100A16 ZKSCAN1 ZNG1A HMGA2 TGFB1 UTF1 SHOX2 CHRNB2 CEBPZ ECI2 NGRN RMC1 TOP3A BTBD6 TMEM51 LDB2 ST18 FAM219A LMBRD2 MKI67 PTP4A2 ACOT7 SLC38A12 DAXX LTB4R2 MCM7 PCSK1N TUFT1 WFS1 MON1B YBX1 SYVN1 TCF7L2 MXD4 PXN ITPRIP SLC17A9 SFTPC ATP6AP1 PPP1R13L GET4 STEAP3 PRPF38A TM9SF4 INSIG2 RTN4RL2 NRSN2 PRKCB GNL3 SUSD1 RAB28 MEIS3 EEFSEC MED29 CSRNP2 BLOC1S1 ADAMTS6 TRIB2 DUSP5 RTL9 RING1 CHD6 HDHD5 BOK PRKAR2A KLF15 HEATR1 AP1S1 FAXDC2 VPS16 MTFR1L LY6G6C PMF1 DOK2 TIMM8B GJC1 E2F2 DMKN PRDM11 PHF19 CXCR4 ERAS NSD1 COG4 LRRC73 YPEL4 DCTN2 AQP3 PCDH7 CHSY1 AJUBA TRPM2 RPS19BP1 HBS1L OTOF BOLA3 IL4R GGA3 TACC2 CYRIA ZBTB22 FGFR1 PLCXD2 PARN DGKK PSORS1C1 SKP2 PROCA1 CES2 AMER1 POMT1 IGF2BP1 KTN1 BORCS7 ATM KLHL32 NR1H3 PBRM1 PDAP1 TEAD3 LITAF NFX1 ATP8B2 BACE2 RYR3 RGL4 RGS20 GJB3 CSF2RB POLR1C GRIN2D LGALSL TAS1R2 CHGA SLC12A5 PHF23 MACROH2A1 ZNF574 MYNN ATP11A SMAP1 NPTN NFE2L3 ZNF354B MBTD1 IGFL2 DDR1 CNPY2 TIMP1 BPIFB6 ABHD1 IGFBP2 TSR1 PTPRF TOM1L2 MPZL2 H2AC12 GNB1 ADGRG2 PITPNM3 ALDH6A1 SERPING1 MIGA2 TM9SF1 MRPL18 MGAT5B MT1F USP21 C12orf57 GLRX3 NSFL1C TOP1MT SZT2 RXRB EPB41 RPS6KB2 RIOK2 LRRC24 ILK PPP1R7 MMP14 PTPN3 COL4A3 MKX OTUB1 POU3F1 UCHL3 MRAS RP2 SPEF1 HSP90B1 DAPK1 KCTD9 HSD11B2 CTIF MYL7 USP12 JPH1 LIN52 LYST VPS35 BMP2 SLX9 DCLRE1B EMC9 PROKR1 EPB41L4B SMARCC2 ZNF300 CYBRD1 LRPAP1 PSME2 RPUSD1 RAPGEFL1 MRPL43 IGSF3 MNMIP1 NAV1 C2CD2L CASR ARFRP1 SETD7 TMEM39B CTF1 IFI27L1 ACTRT3 RPL4 CD300C SSC4D BCAT1 PML EPHX4 SPAG7 APOBEC2 RRM1 SNX12 NAALADL1 TRIP13 PDRG1 AKAP8 F2R MXI1 TAF6 GMFG DNASE1L1 PDE4DIP GTF3A C6orf47 NFKBIE ELOVL2 HSPA8 NECAB3 SMG5 DTYMK ZWILCH WDR25 HYPK ZNG1E PLAGL2 KLHL11 ZNF239 EIF4A1 HECTD3 SERF2 MPIG6B NR4A3 WWC1 DHX34 ANKRD11 GPRIN2 SEMA6A HMGCR GMPPB ZNF524 GPHA2 CCNL1 TGFBRAP1 KIF5A SHF CLPB DUSP2 MRPS11 COPS8 KCNA2 LY6G6F DCAF10 IREB2 MYO1B DHRS1 GRK6 LGI2 ASIC2 ETV2 ZNF496 CIDEB NRAS HIVEP3 ARRDC1 SMC5 CDC42SE1 COASY CNPPD1 CHTOP HSPG2 SRSF10 RFT1 RRAGC RECQL5 ALDOC LAG3 TRIM41 MYO18A NEK8 PCSK6 ARMC10 GPANK1 SDCBP2 SMARCD1 PKNOX2 PCNT OLFM2 KIRREL3 ZBTB32 RPS14 GPR37L1 TMEM131L BSCL2 CDH23 OBSCN HCST LUZP4 TMEM255B BRD2 STARD13 FBXO16 SLC30A3 TPP1 ATP6V0A1 BET1L APBB3 TBC1D14 ARMCX2 RAB8A MYBBP1A KCNN4 NRN1 RPS11 FBLN2 LRRC8D MAPRE3 GPR162 HNRNPK VPS33A GBA2 WDFY2 SMU1 WDR12 SGO2 CNBP PNKD RMI1 SLC6A9 FRS3 MRPL3 SMAD4 TOMM34 CAST ZMYND8 FOXO3 PASK FADS2 UVRAG KDM5B SMARCA2 RANBP17 ZNF207 ST3GAL2 UNC79 ZBTB45 CBX8 AANAT TMEM79 PLEC APOBR ABCG1 TMEM31 EPB41L3 BUD23 SLX4 CEP85 ATN1 GRM7 CRTC1 TMEM97 SLC25A6 LOC102724197 ANAPC5 TREX1 NDUFA13 ZNF616 ZBTB34 ENO3 URI1 DUSP23 MAN1A2 ATP6V0B SALL1 TMEM108 CHD4 CD52 GRIK5 CLPTM1L PPP1R3F ZBTB33 PSMG1 PIM2 FBXL15 MECR GLO1 TEPSIN CLN3 SF3B3 POU5F1 PER1 DPCD KPNA6 HTRA2 ALDH18A1 POLR2E RPS19 ZNF12 PPT2 PRPF40B GOLM1 CRAMP1 SLC7A11 RETREG2 TRERF1 CABP1 KIAA0586 TNIK PORCN COL23A1 POMGNT1 PLB1 RPS6KA1 NTAN1 PIGP IFT54 EGLN2 CDC25C ALKBH4 TEP1 CDK5R2 GLB1L VWCE LY6G5C CTRL PLD3 SLC1A6 CRYBA4 ZBTB40 RNPEP GLI1 PPID WNK2 ZNF875 ABHD17A DCTN4 NUDT18 LRRC27 FBXW11 H2BC5 SLC4A2 GCNT2 TNC APOA2 ZNF446 ST3GAL6 TNFRSF8 NEU1 MRPS21 ZNRF3 VSIG8 ZNF606 TIGAR AMMECR1 BTN2A2 CREB3 EIF2AK3 PTPRS RPL7L1 ENHO TBC1D2B C14orf132 CKLF NKRF TMEM25 ZSCAN18 MCF2L2 VCP TRAIP SF3B4 NBEAL2 SH3BP2 TCEAL4 MSX2 CHKB ZC3H10 CASP2 LHFPL2 FOXP4 CUX2 MYCBP2 RPS24 EVC2 SH3PXD2B GSTO1 B4GALT2 DALRD3 IQSEC1 TSPAN3 PRMT1 ALKBH5 C8orf33 ADAMTS14 RUNX1T1 KIFC3 ZFHX4 TNPO2 CA14 PHC2 WDR83 AMFR SCFD2 TPI1 HYI WHR1 ZNF718 VPS28 CDK18 P2RX3 SH3BP5 KEL SLC25A53 COMT MLX GRSF1 EXOC7 TMEM186 ULK1 MAP1A YBX3 RPTOR PTPRA BRF1 ZNFX1 CSTF1 RNF31 HMGN4 MXRA7 SCN4B TMEFF1 ZNF445 NEIL2 GOLGA3 KCNC4 HDAC5 KRT8 SERINC4 SOAT2 CCDC183 SLC27A1 SACK1D RBMY1A1 MYOM3 BAK1 ZNF566 CLK3 ARK2C PAK1IP1 CD68 ZC3H18 TFF1 DKC1 BTK STC2 TM4SF4 EVC RPS15A HNRNPUL1 NAXE SNRNP200 TGOLN2 TAF1D LRRC23 CREB3L1 IP6K2 MRPS28 ULK3 BBS7 POLR1E IQGAP3 EFCAB12 ARHGEF3 LDLRAD4 C2CD2 AGAP4 DDX23 NLRP1 NME1 LGMN SLC1A1 SDHD KLF13 DRAXIN KYAT1 PFKM NAV2 SEC13 WDR1 STK32C KIAA0232 RRP36 MT1X LRP1 POP5 ARPC1B SCARB2 MRPL23 GRINA MAN1B1 ZBTB14 HOXB6 CDC7 NPR1 SSBP3 SSRP1 ZNF460 FECH FAM241B KIAA0319L CYP4V2 RAB6B CCND1 RBM3 SOCS5 HDLBP SMCR8 P3H4 HSD17B3 COL16A1 RPL21 SCARF1 IL11RA AP1B1 RBP1 SH3GL3 RAVER1 ZBTB9 MAD1L1 FITM2 TMEM184B GDI1 TUT1 PFKFB1 CLIC1 IQSEC2 RPUSD4 TCEAL8 SIGLEC8 UBE2J2 FAM167A TRAPPC3 ZNF613 BANF1 CTDSPL PDHA1 GTF2IRD2B STRIP1 USB1 RHOG FOXRED1 WNT10B DIO1 KIRREL1 DNASE1L3 TINCR IRF9 PDP1 SLC39A13 ZNF165 DPH7 PKP2 AAR2 PEA15 LPCAT2 YWHAE PLXNA2 C1orf159 BCL7C GXYLT1 LHX5 NEFH ZNF565 DGKA ZNF668 BIN3 PPIL4 ZNF665 CPAMD8 GRAMD1A RPL3 GRK2 FTL CHCHD4 FCRLB FNBP4 SPTBN4 ABCB8 CD99L2 TIMM17B PTGR3 POLR3A UNG RALGAPA2 COL1A2 MED12 TTC21A DNALI1 EFS PTGFRN FZD9 HEYL DMRTC1 QPCTL CCDC24 IMPDH2 ZSCAN29 SLC7A6 AIG1 ANG SERPINA1 STIP1 MEOX2 GALNT6 HS1BP3 SMUG1 WNT5A SOCS1 PPCDC POLD2 PIGM PSD3 TNNT1 SSH1 IPO4 PPP1CA KIF21B ZDHHC11 ANGPTL6 EIF2B4 EEF1G NPM1 JPH2 OGFR FAM156A ZBTB21 ZSCAN26 PARP6 CD81 SFXN4 GDPD5 APEX2 ARFGAP1 GSTM3 HDAC3 RPL37 LCMT1 MAS1 AGRP RASSF2 DCLK2 TBXAS1 CFAP44 RPL23A TRAPPC10 SDHAF4 RAB24 MMAB NPHS2 ILF2 ZFAND2B SGTA JTB H2BC15 CUL4A SENP8 DUSP7 CANT1 CHUK LZTR1 GLUL ZNF385A EOMES EMC6 JAZF1 RAB34 TSPAN18 POLE INO80 GAN PSENEN ASTL B3GLCT ZNF747 SLC43A2 PKLR PPP3CB PES1 NPAS2 CLSTN3 CARF HCN1 TMEM187 UCN2 RRP8 DUSP29 ZBTB7B CORO7 SH3PXD2A CHD7 DYNC1H1 CBX5 FOXP3 FMNL3 SNRPD2 CAMKK1 ANKMY1 MED8 TNFSF12-TNFSF13 ROMO1 KDELR1 KCNJ11 TRIM50 EDC4 RABL6 AKAP13 AKR1B1 TMEM258 PER2 GPR101 MRPS27 LARP7 OTULIN CRTC3 SYT6 SLC29A3 SMYD5 H2BC12 CHRD ZNF584 PMS2 GTF2A1 FCHSD2 PUS7L EXOG ATAT1 SMN2 ZYX TFDP1 MANEAL APOM ESS2 MAML1 ENTR1 GET3 ZNF436 ASTN2 PIERCE1 NSF SCAMP1 GOPC WNT11 SPEG GPR20 WNT2B FAU TRIM7 LRRC41 MMS19 PIP5KL1 BKGD YPEL1 MIF TOMM40L TREX2 PQBP1 RNF41 SCAP SLC25A51 PHLDA1 IFITM1 CDK14 COQ8B STAMBPL1 MYL5 RAB43 CHRDL1 LY9 MPDZ KIAA0753 ZFYVE26 WNT7B GRN BMP1 ZNF449 DLG5 PFDN2 KDM6B SNX33 FAM53C LST1 CLCN4 PSMB9 AHDC1 SOWAHC ATP1B1 LZTFL1 NOSIP SULF1 MPP1 LYSMD2 DCTN1 LEF1 TRIM71 ABHD14A MYL6B NAT10 TLE1 RNF151 PHF5A MLF2 REC8 ALKBH6 DIP2A MDFI FKBP5 TTC33 PSMD8 MYO1C FOSB GNG3 S1PR3 APRT MYO9A LCOR ALKBH2 BMPR1A SLC25A10 ADA PTPN18 UBE2Q2 FYN C19orf12 CFDP1 RANBP3 THPO PRAM1 UNC5A NPPB OR2Y1 PCMTD2 FOXB1 GRPEL1 GFPT1 GMPPA DBT ZNF71 DPF3 PDE2A SURF4 GALNT16 SKA2 NPRL2 IRF2BP2 CDC20 DOCK7 DCUN1D3 RNF5 FEM1C TNK1 SLC23A3 TGFB1I1 REPS1 KMT5A PRRT1 UBE2G2 TRAK1 PTPN2 KRTAP5-4 ATP13A1 STAT1 ANAPC11 ZNF2 DUSP6 HNRNPD RITA1 POLR3GL ZNF236 PRELID1 FOXO4 UBC YY1 PHF11 DTX3L TBL1X ITGB3BP KIF6 GRK1 UBXN11 SIVA1 PWP1 MRPL14 RHOC FUNDC2 OTX2 RAB37 MMACHC PIGV TRAPPC1 PARVB MED7 ZNF514 CTNNB1 GPR135 RNF24 SNIP1 NRAP ELOVL6 WDR46 PLCD1 ZNF608 SEMA7A NRXN2 FAM107B UBTF THADA GFER SECISBP2 UNC119 COA4 CORO2A CCNY ERMAP ARFIP2 LYN CETP CC2D1B INPPL1 ADGRG1 TBX3 CACNA2D3 RAMP3 TBC1D25 PDE4D STMN3 TMEM243 WDR83OS AP4M1 RARA ATP6V1C2 MRPL10 PPOX COL11A2 ROCK1 UBE2S TBKBP1 PRKCG CETN2 PSMD13 MSH5 ARMCX5 SLBP SLC35B2 TRPM6 SFT2D1 FDPS EIF6 CACNB4 POLDIP3 WDR31 ABHD14B GSK3A NOXO1 PTPRU ARHGAP24 TBX22 ZNF132 ATP1A3 ZNF345 GRB10 SLU7 RBBP6 CD9 NUS1 SCAND3 CELF2 LRRC28 SUPV3L1 SMARCD3 BYSL POLR1A MRPL21 PIGS KCNS3 TUBA4B ERI3 POLL TLE2 SLC39A5 DISP2 NUMA1 BLCAP CLN6 CIBAR1 AKAP8L ZNF614 SMPD3 CDK4 KCNK10 KNL1 PPRC1 ILF3 C1orf56 SLC41A1 HMBS TUB KLC2 SARNP RILP HES7 CCNA2 TSTD2 GIT1 TBCA PAAF1 CAPN5 DHRSX SNU13 CDK16 TNS3 H2AC13 LY6G5B CREM HSPA1A HSF2BP DYNLL1 LDB1 KAT8 TXNL1 SGSM2 SCNN1A KHDRBS1 GNAZ TRIM14 URM1 XRCC3 BTN2A1 SYNE2 USF2 C6orf52 PFDN6 RNF44 ABCD1 ANKRD34A FRMD3 POU3F3 JUNB TUBB2A C1RL CSTF2 NCLN ANGPTL2 GAL ADAR TMEM8B NFKBIZ SPHK2 PARD6A SLC49A4 SMAD9 ZNF544 APEX1 UCN SETD1B SREBF1 GFI1B APLNR SPPL2B RS1 ARPC4 NOS1 ARMC9 DOK3 C1orf53 CDC26 SLC25A11 SLC32A1 ACLY PDE11A PMM2 MRPL51 C3orf52 FNDC8 BCR MAPK15 CAMTA2 USP2 HLA-DOA OSGEP DOCK3 TNS2 F11R PTRH1 RBM10 BLOC1S3 HADHB CAMSAP1 NHS SORT1 NFKBID FGF16 MED23 ZDHHC16 POFUT1 KRTAP5-11 RAE1 CSNK2B NUMBL ZNG1B SALL3 DLG4 TNFSF9 RXFP4 KCNIP2 PRKAG1 EIF5A C6orf136
Column: 1756-8935-4-20-S1.XLS-Table_S2_Myc_direct_targets-Myc_direct_targets_with_AcH3K9_and_or_H3K4me3

Genes (891): FPR1 MTCL1 LCE1D ALPL TFAP2A RIMBP2 NPAS4 IGFL3 OR1B1 GPR84 TCL1B CRYBA2 ATP6V1B1 PGAM2 CSF1 WNT10A CCN4 MOGAT2 IL36B CXCR5 RNF39 DOC2B KCNAB2 SCGB2A1 APLN OR4X1 KLF2 EMX2 MOG OR1I1 SLC60A1 KCNE5 FCRL6 SLC22A7 GRIK3 AKR1E2 CRHR1 MAN2B2 NFIC IL2RB TCP10L FABP1 PLXNB2 ANKRD20A1 OR9Q1 KCNS2 MYO1A BGN C1orf162 MYH6 LILRA1 ZBTB46 PAX7 POU2AF1 SLC5A3 TTYH3 ELAPOR1 SPI1 DNAH12 OR51E1 TNFRSF6B SGSM1 GADL1 TMEM86B KIAA1755 CD3G SPZ1 WFDC13 ANGPT4 SLC12A3 ECM1 DEF6 OR7C1 NTF4 ODF2 PLXNA4 CHRFAM7A LGR6 BPIFB3 P2RY10 SH2D4A OR2T29 TDRD10 GTSF1L HGFAC SLC6A2 IL1B DOCK6 LRIT1 HOXD13 RASGEF1A OR11A1 S100A4 PDE10A RASD1 TMEM176B CELF3 MECOM EPG5 KCNE4 PDZK1IP1 BLK CFAP100 AMY1B ARHGAP22 ADCY4 ISLR2 KHNYN FOXG1 OR11H4 PLAGL1 CD3D AMY1C RFNG ZP1 ZFYVE28 ZNF703 CDX2 SOHLH1 HOXC10 KY IL18RAP TP53TG3 RGS16 TRAF3IP3 SH2D5 PROM2 PLA2G2A MOGAT3 PDGFRB ZCCHC12 H3-4 LCE3A MT1B TNN NOD2 FAM194C KRT71 CHRNE UBE2D4 ASS1 CCR8 OR10AD1 ADRA1D BTNL2 OR51D1 SPRR1B LEP RNASE8 OR14C36 OR4C3 DDC ADAM30 ALS2CL STMN4 PRR15L FXYD3 PRAMEF5 DCHS2 CD207 PHOX2B IPCEF1 LCN12 GHRHR MX1 GIMAP5 HHATL FCN1 CYP24A1 EPHA10 FCRL3 GZMB PGBD5 IRAK1 KLK11 OR52H1 FOXF1 CEACAM5 NLRP13 RAMP1 PRAMEF6 USP54 DDN CPA2 CHRNA2 OR4F3 GUCA1B KLHL29 CEACAM3 ONECUT2 CBY2 HAP1 TFAP2D AMY1A PAGE4 OR2Z1 BPIFB2 ACR TBX1 TMPRSS11E TBC1D3C SIGLEC12 CYP2B6 CD86 FAIM2 CFP TBC1D3 KIR3DL3 OR4D6 LELP1 IL3RA KRT3 FOXC1 MAGEA2 WNT1 C10orf71 TLL2 PRH1 HTR1D PPP1R1B OR2L13 FLG MPP2 GPHB5 PRR4 ACVRL1 INKA1 FCRL1 PNLIPRP2 DEFB118 TBX5 ABCC12 NMBR CPN1 GAST CTSG LRRC74A PHACTR3 VN1R1 TMOD1 GPR31 CDRT4 MBP GUCA2A POU4F2 PKD1L2 CCL19 CYS1 HOXD3 LALBA CSAG3 CNR2 KRT75 EPHA8 NTF3 FOXR2 DNAAF9 P2RY4 DNAH17 ZIC4 POF1B IGFL1 OTOA LYLDT1 PDLIM4 LGALS4 IRAG2 ZBTB16 NDP C5 CRB2 SLC1A7 P2RX7 THRB TMEM59L OR10H1 ZNF45 FADS6 HOXA13 F8A1 ADCYAP1R1 ASCL2 PKD2L1 LGALS3 TAC4 SLC2A7 MUCL3 GRAP2 SIX2 SLURP1 RFLNA RPTN DLL1 BAIAP3 CRCT1 CX3CR1 TMC2 SDSL IL38 LGALS9 CD38 AKAP4 LRFN2 PLXNC1 IGFBP1 NPFF GATA2 VAX1 KRTAP5-6 LACRT OR2V2 AKR1C8 NR2E1 CAPN9 SLC22A13 PAX2 CD101 HMGB4 FAM186B PAX8 TSPOAP1 OAS3 KRT24 WNT5B RRAD CAPN11 AGXT PCDHGB1 EN2 TAMALIN SPATA31E1 KRTAP10-7 TRIM74 OR4N5 RTL5 PDZD2 COL22A1 CSTA SIM1 OR51Q1 MAFK UTP14C PLEK CYP4F3 COL2A1 ZNF257 PILRB OVOL1 OR7C2 OR5AC2 DHRS2 CSPG5 SACS MUC2 HUWE1 MLXIP LAT2 ZIM2 KCNJ4 SLC1A4 GNAT1 TNP2 FLRT1 BTBD16 CACNA1S PITX1 CA7 FGFBP1 PLA2G5 C1QL4 ESM1 ZNF595 MBD3L2 MRPL28 MLPH HTR2A XIRP1 LYPD1 HKDC1 SFTPB GSTA3 KCNN3 DMRT2 OR11H6 DLX4 SIGLEC5 OR4K2 ACOX2 SYNE3 COX6A2 GPR55 GJA3 VN1R4 KIF1A PAX3 HLA-DPA1 PAQR5 RDH16 NPC1L1 MINAR1 ARR3 MYO18B CA12 CRYBB2 ZFPM1 NEURL3 CRTAC1 TDRD5 FCMR OR13J1 MAFB FCER1G BMP15 EDDM3A CARMIL3 LTK NOXRED1 ATP6V1E2 CCIN ACE CLIP2 DGKG NCOR2 KRTAP10-2 OR51F2 TMPRSS6 KRTAP12-2 DRD5 GRIA2 TAB3 FRYL GRM6 ATP6V0A4 OR5A1 CIROZ MPL VPREB1 NRIP3 GJB1 CIB4 UGT1A6 MFSD2A HES6 CD5L TNRC6C CAPN3 VWA7 HSPA12B GNA14 RGS12 TBC1D21 PEG3 OR6C75 C6orf15 EVA1C SAPCD1 CRLF1 ATP2B2 PLP2 KRT73 RNF213 CYP2F1 ST8SIA2 LRRC18 SYT8 LCE2A KLHL40 NSG1 FPR2 NEUROG2 CSF2RA LRRC17 PTGDR2 GRID1 CD34 KRT86 DMRT3 DEFA4 TIAM2 ADGRG3 CD163L1 GPR132 CYP4F8 GUCY1B1 SLC5A5 PCDHGA3 RNASE7 BMX WNT3A DPYSL4 SP6 OR1J4 SYK ABCA3 GLIS2 RGS3 TSPEAR OR2T11 HOXC11 HCLS1 ASB12 ALX4 PRAMEF9 PTH1R SRCAP APOBEC4 SPRR4 MC3R KRTAP5-7 QTGAL TM4SF5 H1-8 P2RY2 RNASE13 TSPO2 AMY2A S100A3 CLDN2 LHB CYP11B2 HTR3D ZSWIM8 GALNT10 SCN4A ACKR1 LDLRAD1 KRT31 ZNF623 SLC4A1 TLR7 ACTA2 CHIT1 GJB5 REEP1 APBA2 TTLL6 CST1 TAS2R60 FNDC1 CILP CDH13 DLK2 OTC GARIN3 CPLX2 OR4F21 ZNF229 KRTAP10-3 CDH22 MFAP5 CREG1 ENTPD8 UGT1A1 PRSS16 DRD1 NECTIN4 SDC3 CCL2 CALB2 WFDC10B SLC5A2 SNTB1 IL2RG ENPP6 DCST2 HOXC4 HOXC8 PLA2G2D NCKAP1L LAMB3 MELTF LTF ECM2 ADARB2 AQP6 FBXW12 TF OR4K1 PROZ LMTK1 SP7 TMEM252 INF2 ZNF667 CFAP92 TAT OR4K5 PPFIA4 ADAMTSL3 GOLT1A FLT3LG UNC5CL COL7A1 POU4F3 VAMP5 DMBX1 NEUROG1 PLEKHA6 GRHL3 DCST1 ADPRHL1 CD300LF NXF2 OR1G1 LCE3C RBP2 MMD2 C1orf116 SSX2 SFTPA1 SYTL2 NR1D1 SPATS1 OR8S1 SPON1 DEFB123 DNAH8 KCNT1 DPP6 FOXE1 CNTN2 OR2B11 CTRC POTEA H2AB2 OR10H3 OR52K1 SERPINA12 CPLX1 NLRC5 NXPH3 OLFML1 CAPN6 FGF18 IL31 IDI2 TLR9 RHBDL2 CEACAM7 BCLAF3 ZNF454 PLPP4 LHX2 CST11 BRS3 CD1A RD3 FAM193A CMA1 NAT8 HACD4 ETNK2 SLC7A14 B3GAT2 SCARA5 TREM1 PLA2G4F PRAMEF10 WFDC9 DEFB127 IL18BP FBXW9 CRIP2 LYPD2 PSD4 CD3E IL37 MRGBP RCSD1 IVL MLN NKX2-1 MIOX LNX1 FEZF2 CFAP107 CYBA GDF7 OR4K17 CALML5 TNFRSF13C GNG13 ZNF683 SUN5 KRT72 SOX1 SEMA4G RAPGEF3 OR10P1 GSDMB IL19 BPIFB4 LSMEM2 TMEM132E CCN5 ITGB2 MOCOS VSX1 FOXF2 KRT83 DNAH1 DMRTA2 GABBR2 CXCL16 XPNPEP2 ISM1 GABRP OR4K14 S100G KLK2 RXRA INTS1 VAX2 RNF207 MUC16 ZNF556 HBM CDX1 TMEM273 CD4 HTRA3 LGI3 PTGES GABRG3 UMODL1 GALNT14 KRT1 CYB561 MAS1L HAS1 LAMA5 OR6V1 RASD2 KRT7 CECR2 TUBB1 DRC11 R3HDML SPRR1A KCNC1 TRA DPEP1 OR4B1 STEAP4 WT1 B4GALNT1 CEACAM6 ACSS1 LENEP SHISAL1 DLL4 NLRP3 COL6A3 LTC4S OBSL1 PRKCH LILRB1 HAND1 MYEOV SEMA3B S100B CITED1 FAM222A OR14I1 SLAMF8 TRIM29 CLEC10A TWIST2 ARHGAP35 SLC25A52 KCNJ15 GPER1 GDA LILRB4 LCK LINGO4 KRTAP21-2 OR52W1 ONECUT1 CSNK2A3 HAND2 GML SYP DUOX2 TMOD4 DTX1 PAK6 TG FRMPD2 CFC1 CLDN5 CCL4L1 UNC93B1 SLC67A1 P4HA3 OR11H1 ATP1B4 SLA2 TBC1D3B PRRC2B GDF6 ARHGAP30 NOX5 KRTAP10-4 NBPF8 ZFHX3 OVGP1 MGMT CTSH CACNG1 SNED1 BLNK GRK7 SPHK1 CA10 ALOX15 TBX15 PDCD2L KRT79 DEFB119 NBPF9 ZNF423 SLC2A9 AIFM3 PKNOX1 IP6K3 PRX USP43 OR5AR1 SLIT1 ZNF558 CBLN1 SCP2D1 GRM4 ALDH3B1 TLR1 CRYGB ATP4A MICAL3 HSFX1 MAGEA2B TNFRSF1B SMCP NHLH1 TIPE3 NACC2 PDE6B TNXB FIBCD1 CCL4L2 SIX1 USH1G CIDEA ACTL7B CHRNA1 CLDN14 STAC3 DISC1 ITGAE CNGA2 LIMS3 S100A8 AIRE LCN10 CYP26B1 TSHZ1 EN1 PCDHGA4 CCR4 SYT15 IL16 MYH7 SIRPB1 CSF1R SPANXB1 NLRP10 TNNI2 KCNK16 DLX5 FAM107A MC2R OR4S1 ICAM3 SZT2 LRRC71 SEMA4D CYP4F11 P2RY6 F8A2 LCE3E CD300LB
Column: 1756-8935-4-20-S1.XLS-Table_S2_Myc_direct_targets-Myc_direct_targets_without_AcH3K9_and_H3K4me3

Paper: PMC3226433 (part 1 of 2)
